Paper: PMC11812083
Gene lists read by software from the paper's tables and supplementary files (Rummagene). Names were converted to human gene symbols, whatever the organism studied; row order is not kept.

Column: pr4c00831_si_003.pdf-0-Unnamed_1
Genes (22): MBP, UBA6, SMIM22, GOLIM4, AHSG, APOC2, NRP1, PRB2, DYSF, TPPP, PGRMC1, C1QA, CYSRT1, TUBAL3, MAP1LC3B2, WIPF1, CYB5A, SMR3B, DCTN6, FBP2, SNAP23, CCN1

Column: pr4c00831_si_003.pdf-1-C4BPA
Genes (25): ICAM2, SRC, ACAA1, PRB4, VCAM1, RPL7, PROS1, TPM1, ACP5, CR1, IFNAR1, POR, PLEK, ATP5F1B, LPA, EPRS1, RPL17, CETP, RO60, CTPS1, BCHE, NCK1, VAV1, ANXA8, HTN1

Column: pr4c00831_si_003.pdf-2-CR2
Genes (25): HAAO, RANBP1, NMT1, NUDT1, TNC, FOLR3, RPL13, RPA1, RPL27A, STAT6, ARHGAP25, UBA7, CD40, CD151, GPD1, PTPRG, CASP1, MAP4, PRSS3, EIF1, CA4, ACAT1, CSNK1A1, CASP3, YAP1

Column: pr4c00831_si_003.pdf-3-CDC34
Genes (24): CSNK2A1, RPL15, AIF1, PLCB2, HGFAC, LCP2, AP1S2, KCNAB2, ST3GAL4, BPIFB3, PLCB3, SNRPD1, RPS15, LRP1, SNX16, SMS, ARHGAP4, MMP14, CXCL9, RPL32, REEP5, SEC13, HBG1, HNRNPF

Column: pr4c00831_si_003.pdf-4-ABRAXAS2
Genes (25): FGD3, TRIL, PACS1, LCN15, COPS6, SF3B3, NBEAL2, HSDL2, HEPHL1, TMC5, LHFPL2, TRIP10, LAMA3, NPNT, BCL2L15, RPS6KA1, ATL3, FCN2, PTRHD1, QNG1, LTB4R, SLC27A4, MIA, PMVK, STK38

Column: pr4c00831_si_003.pdf-5-VPS36
Genes (25): SEMA3C, CREB3L1, CYFIP2, TMEM263, NAPG, PLA2G15, PGLYRP4, LZIC, SEMA4D, CPXM1, UEVLD, CNNM3, ABCC2, PSPC1, MOSPD2, DAZAP1, TAF15, LYPD6B, CPNE1, MAL2, CNDP1, DOCK2, SH3GL1, FAM20C, OSBPL9

Column: pr4c00831_si_003.pdf-6-CADM1
Genes (25): IL17RB, AP3M1, COPS3, STK26, NLN, ABCG2, MCCC2, SIK3, TRAPPC4, B3GALT5, PEF1, C1GALT1, METRN, GRPEL1, ADD3, API5, NIPSNAP3A, TMPRSS5, FN3KRP, IL37, GAN, ABHD10, COPS7A, MCTS1, PACSIN3

Column: pr4c00831_si_004.pdf-0-Unnamed_1
Genes (20): DNAJC13, UGDH, RGS10, ALDH1A1, KRT6A, CYB5R3, CCN1, SPTBN2, IL1A, ADGRL1, TGOLN2, UBE2L6, PSMD9, TPPP, SIRPB1, SEC22B, CYSRT1, DYSF, NUDT14, PSCA

Column: pr4c00831_si_004.pdf-1-MBP
Genes (25): ANXA8, CR1, APCS, HPGD, GSTM1, KRT6B, ITGB4, KRT10, RPL17, SFTPB, MSMB, KRT3, KRT1, HMOX1, NPM1, CR2, SRC, GSPT1, MME, PRPS2, KRT4, KRT13, MMP2, RO60, GSTA1

Column: pr4c00831_si_004.pdf-2-PTMS
Genes (25): CD40, S100A1, RPA3, PTPRG, KRT9, PRSS3, COMP, EIF1, FOLR3, CDC34, RPL27A, ST13, RPS5, UBE2A, HAAO, NMT1, KIF5B, RPS10, GSTT1, GBP1, RPL4, TIMP3, NBL1, KRT2, YAP1

Column: pr4c00831_si_004.pdf-3-EFNA4
Genes (25): HBG1, CASP8, EPPK1, AIMP1, EIF3E, RPL15, SEC13, PMVK, HDLBP, TRIP10, STK38, RPL24, RPL32, SCGB2A2, ST3GAL4, BST2, SNX16, DHX9, LRP1, RPS15, TMED2, DEFB1, ACOX1, KRT17, BPIFB3

Column: pr4c00831_si_004.pdf-4-MIA
Genes (25): TSPAN14, DOCK2, KRT78, ARHGAP18, RASAL3, ABI3BP, KRT77, ALDH16A1, MAPK1IP1L, VN1R5, THSD4, LYPD6B, KPRP, OGFRL1, HEPHL1, RAB42, PTRHD1, CREB3L2, LRRC57, MPZL3, TOR2A, LHFPL2, B3GNT9, MAL2, FKBP15

Column: pr4c00831_si_004.pdf-5-ISG20
Genes (25): EPS15L1, ADD3, CPNE1, CYFIP2, GAN, LIN7C, COXFA4L3, DAZAP1, MRC2, CNDP1, NECAP2, CPXM1, NIPSNAP3A, NLN, TIGAR, TMPRSS13, C1orf116, DCPS, TMPRSS5, OSBPL9, C1GALT1, PEF1, ADI1, VPS37B, ABHD10

Column: pr4c00831_si_004.pdf-6-PUF60
Genes (7): MCTS1, COPS3, PACSIN3, PCDHGB7, B3GALT5, AP3M1, JPT1

Column: pr4c00831_si_006.pdf-0-Unnamed_1
Genes (22): GSTM1, HMOX1, SRC, FABP7, CLTB, SLC31A1, HLA-DRA, SPARC, MAP1LC3B2, EIF3F, KRT10, PSMD9, KRT1, MYO1D, HCK, GET3, PDCD5, PIR, TGOLN2, UBE2L6, KRT3, TPM1

Column: pr4c00831_si_006.pdf-1-ANXA8
Genes (25): EPS15, SDC1, GSTM2, KRT9, RPS10, KRT2, ADD1, TPD52, HLA-B, RPS27, STC1, SEC13, FXYD2, ARFIP1, CCN3, COMP, RPS5, MPI, SDHA, NCK1, CXCL5, GPD1, CASP14, COPB1, ADGRE5

Column: pr4c00831_si_006.pdf-2-SNX16
Genes (25): PDAP1, ACTBL2, TMSB10, BPIFB3, S100A10, UPP1, EIF3E, STK38, FAU, POGLUT3, KRT17, PTK2B, MCFD2, KPRP, LY6D, RPS28, EIF3M, SERPINA12, CA13, RPS7, MESD, DCD, ERAP2, MUC21, KRT78

Column: pr4c00831_si_006.pdf-3-CFHR4
Genes (17): SERPINB12, JPT1, ABRACL, CTNNBIP1, ISG20, SDCBP2, VPS37B, SEMA3C, ITSN2, GNG12, CREB3L1, TMPRSS13, DDRGK1, CPXM1, PIK3IP1, SMR3A, SDF2L1
